Gene lists read by software from the paper's tables and supplementary files (Rummagene). Names were converted to human gene symbols, whatever the organism studied; row order is not kept.

Genes (33): AMOT, AP1G1, ARK2C, BLMH, BRWD3, CALU, CAMK1D, COL4A5, DIO2, DNMT3A, ELOVL4, EML5, EPS15, FOXJ2, GARRE1, GAS7, GPR37, GPX7, HBP1, NASP, NFIA, NUP160, PAIP2, PDGFC, PI15, PLEKHA1, PPIC, PPM1D, QKI, SCAMP5, SCML2, SLC31A1, TLL1
Column: 12935_2025_4041_MOESM1_ESM.docx-3-Gene_name

Paper: PMC12619460
